Paper: PMC8875113
Source: Rummagene, which extracts columns of genes from supplementary tables. Genes are given as human symbols even where the study used another organism, and not in the table's order.

Column: ijms-23-02055.nxml--Targets
Caption: number of 959 AMPs’ targets (extracted from the TTD and OMIM databases) (Figure 2B), (**Table 1**)  The number of 30 targets overlapped between 959 AMPs’ targets and the overlapping 242 targetsCA2ITGB1GLO1MC1ROPRM1PPARGPYGLSRCPLAUELANESTAT3NOS2GLULDHFRITGA5
Genes (15): TPP2 PDF SIRT3 MMP12 ECE1 MMP3 UBE2I EDNRA MMP9 ACE CASP1 SIRT2 FPR1 SIRT1 PDYN

Column: ijms-23-02055.nxml--Targets_1
Genes (15): SRC ITGA5 STAT3 PLAU ELANE GLO1 OPRM1 MC1R NOS2 PPARG GLUL ITGB1 DHFR PYGL CA2
